Paper: PMC1435874
Gene lists read by software from the paper's tables and supplementary files (Rummagene). Names were converted to human gene symbols, whatever the organism studied; row order is not kept.

Column: 1471-2350-7-24.nxml--Cell_Line
Caption: while no chromosome 21-linked genes were in the under-expressed category (Fig. 5 and Table **4**)  Genes over-expressed in +21 fetal hearts (ANOVA p < .01). Genes mapping to chromosome 21 are in boldALDOBPDZK1PAPPA2ISG12 IFI27GARTRIS1F2LSAMPHTR2BRPS15AIAPP AMYLINECA39FREAC-4AQP3AKR1C3CKMMIL4ECM2SUMO3SPOCK2MT1ACFHEEF1E1ATP5JB2MCCT8CD58PPM1HSH3BGRCALCRLDLG7ZNF294MX2NQO1NFX1CXCL12ZNF131
Genes (6): C4A, C6, C5, MRPL58, C2, C3

Column: 1471-2350-7-24.nxml--Gene_name
Genes (10): SLC13A2, MYO1C, NRG2, ACVRL1, MX1, PPP1R1A, PAX7, PFKFB3, HLA-G, H2AC16

Column: 1471-2350-7-24.nxml--Gene_Name
Genes (34): CFH, F2, HTR2B, MT1A, ECM2, B2M, ATP5PF, LSAMP, GART, CCT8, RPS15A, FOXD1, CALCRL, PAPPA2, MX2, CXCL12, IL4, PDZK1, SUMO3, NQO1, PPM1H, EEF1E1, ZBTB35, BCAT1, LTN1, NFX1, SPOCK2, AKR1C3, CKM, ALDOB, AQP3, DLGAP5, CD58, SH3BGR
